Source: Rummagene, which extracts columns of genes from supplementary tables. Genes are given as human symbols even where the study used another organism, and not in the table's order.

Genes (6): A2M, FGB, FGG, HBB, HP, PELP1
Column: nihpp-rs2740135v2.nxml--MND
Caption: MND patients in plasma, are: PELP1, FGG, HBB, IGHV1-69-2, FGB, A2M, HP, and IGKV2D-28 (**Table 3**)  List of proteins differentially expressed in or on EVs derived from patient plasma. The proteins listed here are listed using the most up-to-date gene symbol, according to GeneCards, The Human Gene Database (genecards.org). The proteins listed in Figure 4 were compared groupwise, by NCI status against the NC. On the left column, are listed proteins which were found to be upregulated in both MND patients versus NC. In the middle column, are listed the two proteins found to be downregulated in MND patient plasma derived EVs, relative to NC. Lastly, on the right column are listed proteins observed to be downregulated in ANI patients, relative to No NCIDownregulatedALBSERPINA1IGHMAPOA1GCSLC12A3NNTTLN2DLGAP1IGHA1IGKV3-20IGLV1-47FGAAPOC1LRIG1APCSIGHV3-73C3TFIGKCMYO7AUPB1ANKDD1AIGKV3D-7

Genes (17): ALB, ANKDD1A, APCS, APOA1, APOC1, C3, DLGAP1, FGA, GC, LRIG1, MYO7A, NNT, SERPINA1, SLC12A3, TF, TLN2, UPB1
Column: nihpp-rs2740135v2.nxml--Unnamed_2

Paper: PMC10197801
